Source: Rummagene, which extracts columns of genes from supplementary tables. Genes are given as human symbols even where the study used another organism, and not in the table's order.

Genes (7): ALKBH5, FMR1, FTO, MBD2, TRDMT1, WTAP, YTHDF2
Column: 13048_2023_Article_1172.nxml--Enzyme_type
Caption: and cows. FTO granules inside transzonal projections were seen only in bovine oocytes. Table **1**  Localisation of RNA modifying proteins protein in early antral follicles and mature oocytesWriterTRDMT1WTAPReaderMBD2YTHDF2FMRPEraserALKBH5FTO

Paper: PMC10170753
